Source: Rummagene, which extracts columns of genes from supplementary tables. Genes are given as human symbols even where the study used another organism, and not in the table's order.

Genes (9): SMAD4 NR3C1 PRRC1 SIN3A HSPBP1 CRLF3 FAR1 USP38 DENND11
Column: fpsyt-16-1505421.nxml-Table_2-Ensembl_ID; fpsyt-16-1505421.nxml-Table_2-Gene

Genes (87): SECISBP2L PCM1 PSMB8 PER2 DYRK1A COX5B KPNA4 DNAJB1 ZBP1 HSPBP1 C2CD5 NDUFA2 TNF LMF2 REX1BD TYMP HMBS CRLF3 PHF3 SCAF4 UBASH3B ERCC1 PPP4R3B WDCP FAM168B BCL2 GATD1 S100A10 FPGS SIN3A CTSZ SCN1B DECR1 TAGLN2 FAM117B RPRD2 DOCK11 TRAP1 GFM1 TOP2B PGAM1 NR3C1 FAR1 TRAPPC11 ELP5 STK26 TSC22D4 PPP4R3A SMAD4 IARS2 IL1B CCDC25 JUN PEX16 VAMP5 TNFRSF1A UROS CDK6 DENND11 PPIB CRKL CCM2 ZC3HAV1 DCAF6 YJEFN3 PELI3 UBE3A SEC62 KRABD4 GCHFR PRRC1 CCDC12 SMARCC1 UBE3C SERTAD2 ACSL3 USP38 CCDC93 HNRNPA0 ZNF518B BCOR NCK2 DUSP3 FYTTD1 MRPL28 OSBP2 HSPB1
Column: Table1.xlsx-Table_S4-Supplementary_Table_S4_Probes_included_in_the_TruSeq_Targeted_RNA_custom_oligonucleotide_pool

Genes (83): S100A10 BCOR NR3C1 PGAM1 VAMP5 CCDC12 CRLF3 CTSZ SCN1B TAGLN2 SECISBP2L PCM1 SMAD4 PRRC1 JUN C2CD5 PELI3 NCK2 CDK6 UBASH3B USP38 FAM168B PPP4R3B FYTTD1 GATD1 TYMP TRAPPC11 NDUFA2 HNRNPA0 SERTAD2 TNFRSF1A KPNA4 PEX16 UROS TRAP1 DUSP3 CCDC93 KRABD4 SIN3A PPIB ZNF518B CCM2 OSBP2 IARS2 YJEFN3 REX1BD TOP2B MRPL28 HSPB1 SMARCC1 CRKL CCDC25 HMBS BCL2 STK26 DOCK11 FAM117B ACSL3 SEC62 TSC22D4 UBE3C PPP4R3A GFM1 ERCC1 GCHFR PSMB8 UBE3A IL1B ZC3HAV1 WDCP RPRD2 LMF2 FPGS PER2 SCAF4 DYRK1A DNAJB1 FAR1 DCAF6 HSPBP1 ZBP1 PHF3 DECR1
Column: Table1.xlsx-Table_S4-Unnamed_2

Genes (78): SCAF4 SMAD4 PSMB8 KRABD4 C2CD5 HNRNPA0 PCM1 PHF3 BCL2 ZBP1 PEX16 CCM2 PPP4R3B STK26 CCDC25 FAR1 GATD1 MRPL28 TAGLN2 CDK6 RPRD2 GFM1 VAMP5 UBE3A OSBP2 FYTTD1 NDUFA2 TSC22D4 ZC3HAV1 DOCK11 NR3C1 PELI3 UROS UBASH3B PPP4R3A ZNF518B SERTAD2 DNAJB1 REX1BD WDCP DENND11 SEC62 CCDC12 DCAF6 DUSP3 JUN CTSZ FAM168B HSPB1 CRKL IARS2 ERCC1 TOP2B TNF GCHFR CRLF3 S100A10 TRAPPC11 PRRC1 COX5B SMARCC1 LMF2 FAM117B DYRK1A CCDC93 IL1B HSPBP1 TYMP KPNA4 ELP5 ACSL3 BCOR USP38 PGAM1 UBE3C TNFRSF1A SIN3A SECISBP2L
Column: Table1.xlsx-Table_S5-Supplementary_Table_S5_Genes_differentially_expressed_in_wave_normalized_gene_expression_wave_sequencing_run_age_1_subjectID; Table1.xlsx-Table_S5-Unnamed_1

Paper: PMC11866055
